Paper: PMC8202406
Gene lists read by software from the paper's tables and supplementary files (Rummagene). Names were converted to human gene symbols, whatever the organism studied; row order is not kept.

Column: Table_1.xls-SupplementaryTable1_mutation_fr-Table_S1_The_mutation_frequency_of_lysine_acetylation_regulators_across_6_cancer_types; Table_4.xlsx-SupplementaryTable4_pathway_cou-Table_S4_The_correlation_of_lysine_acetylation_regulators_and_cancer_pathways; Table_2.xls-SupplementaryTable2_CCLE_Mutati-TableS2_Mutation_frequency_in_CCLE; Table_3.xls-SupplementaryTable2_GDSC_Mutati-Table_S3_Mutation_frequency_in_GDSC
Caption: frequency of lysine acetylation regulators was low, ranging from 0.0055-0.3443 ( Figure 2B and **Table S1**)  Click here for additional data file
Genes (31): HDAC8, HDAC9, SIRT6, HDAC1, CREBBP, ATAT1, HDAC2, SIRT7, KAT7, KAT6A, ESCO1, HDAC6, KAT8, HDAC4, KAT2A, HDAC5, SIRT3, HDAC11, HAT1, KAT6B, SIRT5, SIRT1, SIRT4, KAT2B, KAT5, HDAC10, HDAC7, EP300, SIRT2, ESCO2, HDAC3
